Source: Rummagene, which extracts columns of genes from supplementary tables. Genes are given as human symbols even where the study used another organism, and not in the table's order.

Genes (10): TRDN, CALM1, SLC8A1, CASQ2, IRF8, TNNT2, CACNA1C, PLN, CAMK2D, SCN5A
Column: mmc4.xlsx-Sheet1-Unnamed_1
Caption: Supplementary Table 2Taqman® (Applied Biosystems) probes used for qRT-PCR

Paper: PMC7487780
